Gene lists read by software from the paper's tables and supplementary files (Rummagene). Names were converted to human gene symbols, whatever the organism studied; row order is not kept.

Genes (6): TEK, MYOC, COL1A1, LTBP2, CYP1B1, FOXC1
Column: etm-20-02-0968.nxml--Gene
Caption: in anterior segment development and they may be involved in the development of PCG (**Table I**)  Genetic loci and genes associated with the pathogenesis of PCGCYP1B1UnknownLTBP2MYOCCOL1A1FOXC1ANGTP1TEK

Paper: PMC7388405
